Gene lists read by software from the paper's tables and supplementary files (Rummagene). Names were converted to human gene symbols, whatever the organism studied; row order is not kept.

Genes (141): STAT1 BRCA2 TFAP2A NR3C1 ATF2 BACH1 PPARA YY1 SMAD3 E2F2 PPARG MYC TP63 VEZF1 STAT4 TFAP4 POU2F1 FOXD1 STAT3 MEF2A BRCA1 SRF NFE2L1 SP1 NR5A1 RORA EGR2 IRF1 ESR2 NFAT5 SREBF2 SREBF1 TP53 HSF2 TP73 MEIS1 REL EP300 HLF HNF1A SPI1 NFYB IRF2 SMAD1 TEAD1 CEBPB MAFG ETS2 RBPJ STAT5B MYB NKX3-1 FOXO3 ATF6 SMAD7 SOX9 EPAS1 GATA3 RREB1 FOXD3 USF1 FUBP1 NFATC1 KLF12 RARG SP3 FOXO1 NFATC3 SP4 TFAP2C CEBPA DDIT3 JUND GABPA FLI1 E2F1 POU3F2 ETS1 HNF4A MTF1 CREB1 PPARD ZBTB2 CTCF ALX1 ETV4 CDC5L TBP AHR HLTF RELA HMGA1 JUNB ZNF148 RFX1 STAT5A EGR3 NFYC ATF1 SMAD2 JUN NFIA CDCA7L HOXA9 FOXJ2 E2F5 RARB SMAD4 ETV5 CUX1 MITF ZBTB7A NFKB1 EGR1 PBX1 ZBTB6 BACH2 ESR1 ELK1 KLF4 FOS TGIF1 ERG ZEB1 MEF2D CREM MYBL2 APEX1 E2F3 LMO2 TCF3 HIF1A FOXM1 HOXA10 FOXC1 AR ZBTB5 BCL6 PAX6 DND1 ARID5B
Column: pone.0135339.s005.xls-MI-specific_miRNA-TF_network-Molecule_1
Caption: nodes (60 MImiRNAs, 237 MIgenes and 141 MITFs) and 1,780 interactions in the network (**S2 Table**)  MI-specific miRNA and TF mediated regulatory network.(XLS)  Click here for additional data file

Genes (368): TFAP2C BCL6 SOCS1 BIRC5 SIRT1 HOXA10 TNF CDC5L CXCR4 MYBL2 ITGB3 MMP1 ZEB1 PTX3 ERG ADRB1 TLR4 OGA NRG1 PAX6 SH2B3 DND1 ETS2 ILF3 MEF2A TNC VCAM1 PPARG SELE TEAD1 CALR HNRNPUL1 NKX3-1 LTA4H RARB MYC SREBF2 NR3C2 GCLM PLA2G15 IL6ST PPARD GJA1 BECN1 F12 LRP8 FOXM1 NOS3 FLNB ICAM1 JUN ELN CYP1A2 CD40LG CD44 MRAS ITGA2 MITF ZBTB5 PTK2 PDHX NFE2L1 OLR1 MMP2 AR CDKN1B ATAT1 SLC6A4 CDKN1A TGFBR1 SOS1 CASR HLF SLC7A9 FOXJ2 FGF1 S100A9 SMAD2 MEF2D THBD FGB HMOX1 EDN1 WDTC1 LAMA3 MB TFAP4 TGFBR2 USF1 SMAD3 PCSK2 BRCA1 NAMPT LCP1 LTB IL6R TNFAIP1 CYP27B1 ITGAV CREB1 FLI1 KCNJ2 FUBP1 SERPINE1 EGR2 TLR2 VIM CDC73 CCR7 MEIS1 MTHFR CAT SOD2 PAPPA FN1 EGR3 SMAD4 GSK3B ATM TP63 GATA3 FOS TXNRD1 MTF1 RPSA NSD2 CXCL8 CEBPB RBPJ LDLR PSG1 PPARA MTAP HIF1A CEBPA NFATC1 ALX1 LIPC ATF2 ANTXR1 GFPT2 TGFB2 MMAB CAD IFNG CUX1 ATP2B1 BACH1 PLAUR PLAT MAFG NR5A1 MAPK1 IL6 CREM CCL2 ABCA1 CALM1 NFKB1 IL1B LIF SEMA3F MMP3 SCARB1 ADD1 CSRP1 ZBTB2 COL4A1 ACSL1 HNF4A SOD3 ZNF148 TIMP3 VEZF1 KCNQ1 SFRP2 SPTBN1 TNFSF11 EGLN1 NFYB IL1A CDH13 FOXD3 NR3C1 HSF2 CCN2 TGFB1 ADRB3 PLCB3 FGF2 TP53 FOXO3 RAN GSTP1 POU3F2 E2F3 MYB FLT1 FOXD1 UBD JUND THBS1 CYP1A1 LRP1 SLC3A2 CD28 AGER NFYC BAX COL5A2 PODXL RORA HTR1D ATP2A2 ELK1 CYBB PTGS2 IRS1 KCNMA1 RELA NFIA YWHAZ RPS6KB1 ITGA3 E2F2 JPH3 HLTF RUNX1T1 C6orf89 EP300 AKR1A1 AHR PTGER4 COL4A2 CCT7 OGT SP1 ACTG1 PDE5A STAT3 PALLD CALD1 SOX9 KLF12 ENG IFNGR1 PLA2G4A HOXA9 SULT2A1 TBP MMP9 ETS1 AKT1 SPP1 POU2F1 IRF2 CD36 EPAS1 RFX1 CTCF JUNB FST CTSB YY1 ETV4 ESR2 NOS1 ANK2 FOXO1 SRF PPARGC1A E2F5 SORT1 SP4 IL10 TRIB3 PDE3A SAFB ATF1 CELSR2 PLAU STAT1 TGIF1 SPI1 TERF1 DMD RREB1 NEUROD1 ADRB2 MAT2B INSR TIMP1 ACHE HSPD1 ESR1 STAG1 CDCA7L MAP2K6 FADS2 CAV1 FOXC1 SMAD7 NR4A1 RARG ID2 CDKN2A SPARC AGTR1 FGG DDIT3 LRRFIP1 NFATC3 DDX39B YAP1 SMAD1 TRIB1 ARID5B BRCA2 EEF1A2 BACH2 F2 STIM1 CIC KLF4 APEX1 ENO1 GABPA NFAT5 GCLC PBX1 SREBF1 ITGB1 IGF1 ZBTB6 TFAM FGA IRF1 HMGA1 FSTL1 E2F1 SP3 CASP3 ADAMTS1 ADRA2B NFKBIA TCF3 TBXA2R MMP12 CBS PRKCE BSG HMGB1 SPATA2 LMO2 CALCR LAMA4 CD151 LPL TUBB4B ITGB2 TNFRSF1B CDCP1 ADAMTS7 ZBTB7A FBN2 VEGFA COL3A1 FASLG
Column: pone.0135339.s005.xls-MI-specific_miRNA-TF_network-Molecule_2
Caption: nodes (60 MImiRNAs, 237 MIgenes and 141 MITFs) and 1,780 interactions in the network (**S2 Table**)  MI-specific miRNA and TF mediated regulatory network.(XLS)  Click here for additional data file

Genes (34): YY1 IRF1 BRCA1 TP73 EGR1 ATF6 STAT3 ESR1 STAT4 EGR3 HNF1A MYC TF CEBPA PPARG FOXO3 STAT5A JUN POU2F1 ETV5 REL NFKB1 ZEB1 TFAP2A ATF2 TP53 SPI1 TFAP2C ETS1 RELA SRF SMAD3 STAT5B E2F1
Column: pone.0135339.s004.xls-TF_FFLs-Unnamed_1
Caption: number of nodes and links in the FFLs is shown in Table 2 and **S1 Table**  Three types of FFLs based on MI-related data.(XLS)  Click here for additional data file

Genes (109): THBS1 DMD AGER ESR2 ELN SIRT1 OLR1 KCNMA1 BIRC5 ADAMTS7 TNF SP1 IL6 FN1 CALD1 MMP9 BSG DDX39B MAPK1 ATM GCLC HSPD1 IGF1 FOS PTK2 TGFB2 CCL2 CREB1 ESR1 OGT ITGA2 BAX TLR4 LIPC STAT3 GSK3B TNFAIP1 ENG IL10 CAD HIF1A CXCR4 ITGB2 TLR2 SPP1 CD44 PSG1 VEGFA YAP1 LCP1 FSTL1 BRCA1 CD28 SCARB1 CBS TNFSF11 CXCL8 ENO1 STIM1 ANTXR1 IFNG LDLR EEF1A2 RAN IL1B CSRP1 NSD2 PLA2G15 VCAM1 PALLD TGFB1 GCLM SORT1 LTB SH2B3 NOS1 EDN1 CD40LG PPARG COL3A1 CELSR2 CAT CALM1 INSR NR3C1 CCT7 TIMP3 TGFBR2 CCR7 PLAT GSTP1 FST PLCB3 MRAS PPARA CAV1 FASLG CDKN1A IRS1 ATP2A2 ICAM1 MMP12 NOS3 NFKB1 MMP2 OGA ITGB1 NFKBIA FGA
Column: pone.0135339.s004.xls-TF_FFLs-Unnamed_2
Caption: number of nodes and links in the FFLs is shown in Table 2 and **S1 Table**  Three types of FFLs based on MI-related data.(XLS)  Click here for additional data file

Genes (130): TP53 TFAP2C TFAP4 MAFG JUNB MEF2D AR LMO2 ETS1 NFATC1 STAT1 GATA3 POU2F1 SMAD4 ESR2 SMAD1 SREBF2 ETS2 CREM NFKB1 EGR3 SRF DDIT3 CDCA7L SMAD2 POU3F2 TGIF1 ERG FOS NFATC3 HOXA10 CTCF BRCA1 FOXO3 SOX9 E2F2 DND1 STAT3 MYB HNF4A GABPA HMGA1 BACH1 BRCA2 NR5A1 CREB1 ESR1 E2F1 NFYB ATF1 EP300 EGR2 MITF ZNF148 ZBTB6 ELK1 FOXD3 PPARA E2F5 NFAT5 SP4 CDC5L AHR ZBTB7A E2F3 MEF2A PPARG TCF3 ZBTB5 RFX1 FOXM1 NFE2L1 TEAD1 IRF1 NFYC NKX3-1 KLF4 SREBF1 ALX1 BACH2 HOXA9 ARID5B ETV4 MEIS1 ATF2 FLI1 TF MTF1 MYBL2 JUND YY1 CEBPA RARG FOXC1 FUBP1 SP3 NR3C1 ZEB1 FOXJ2 SMAD7 RREB1 KLF12 APEX1 FOXO1 HSF2 CUX1 RORA TP63 PPARD FOXD1 ZBTB2 JUN IRF2 EPAS1 HLTF RBPJ SP1 NFIA HIF1A BCL6 PBX1 PAX6 CEBPB SMAD3 TBP VEZF1 RARB MYC HLF USF1
Column: pone.0135339.s004.xls-miRNA_FFLs-Unnamed_1
Caption: number of nodes and links in the FFLs is shown in Table 2 and **S1 Table**  Three types of FFLs based on MI-related data.(XLS)  Click here for additional data file

Genes (227): LDLR CCN2 ESR1 CYP1A2 TLR2 LCP1 PLAT SERPINE1 C6orf89 CBS AGER GSTP1 TFAM PRKCE SEMA3F SIRT1 AGTR1 YWHAZ MMAB TGFBR1 TBXA2R SLC6A4 RPSA F2 STAG1 AKT1 MEF2A ITGB1 ELN F12 MB CCL2 IFNGR1 SCARB1 MMP2 VEGFA HMOX1 FADS2 CDKN2A IL6 ADRB2 MAPK1 PLA2G15 SP1 CDKN1B NRG1 SORT1 FSTL1 CD36 COL3A1 SPATA2 PLCB3 LRP1 CD28 NOS3 ATAT1 HMGB1 LPL IL1A CAT LAMA4 FGB FGF2 BSG TRIB3 DDX39B TRIB1 ADD1 TLR4 SOCS1 CDC73 KCNQ1 BRCA1 INSR SAFB YAP1 ICAM1 LAMA3 TNFSF11 ITGB2 IL6R LRRFIP1 GFPT2 CREB1 FOXO3 TNF SLC3A2 TGFB2 GCLC ADRB1 CASR SOS1 FN1 PSG1 EGLN1 MTAP CTSB STAT3 SULT2A1 PDHX APEX1 UBD ADAMTS1 MMP12 CYBB SPTBN1 CIC PDE5A SFRP2 LRP8 ATP2B1 RPS6KB1 KCNMA1 LIF CELSR2 NR3C2 CALR CALCR CDCP1 ATP2A2 TUBB4B CD151 HNRNPUL1 COL5A2 VCAM1 ITGAV MRAS FLT1 TGFB1 SOD2 GJA1 ACHE CYP1A1 FLNB LTB PLAU STIM1 PALLD MTHFR TGFBR2 TP53 IGF1 MAT2B THBS1 PCSK2 MAP2K6 CDKN1A NFKB1 TNFRSF1B IL6ST FOS COL4A1 ITGB3 PTGER4 TNC SH2B3 PLA2G4A CALD1 PPARA HTR1D ENG FGF1 IFNG FGG NSD2 PAPPA ACTG1 NFKBIA NEUROD1 VIM RAN MMP9 FBN2 KCNJ2 CALM1 NFYC ITGA3 PLAUR BECN1 CDH13 ACSL1 ADRA2B BIRC5 ILF3 ABCA1 ADRB3 IRS1 IL1B RUNX1T1 HIF1A CYP27B1 JPH3 NR3C1 FASLG GSK3B SOD3 HSPD1 PODXL WDTC1 CD44 EEF1A2 SPARC DMD CXCL8 OGT TIMP1 THBD IL10 PTGS2 GCLM SREBF2 MMP1 CASP3 COL4A2 NR4A1 CREM ANK2 TXNRD1 MMP3 PTK2 S100A9 TNFAIP1 EDN1 ID2 PPARGC1A PTX3 ADAMTS7
Column: pone.0135339.s004.xls-miRNA_FFLs-Unnamed_2
Caption: number of nodes and links in the FFLs is shown in Table 2 and **S1 Table**  Three types of FFLs based on MI-related data.(XLS)  Click here for additional data file

Genes (14): FOXJ2 RELA RORA ESR1 SMAD3 NFKB1 E2F1 STAT3 JUN MYC MYB SMAD4 TF SPI1
Column: pone.0135339.s004.xls-composite-FFLs-Unnamed_1
Caption: number of nodes and links in the FFLs is shown in Table 2 and **S1 Table**  Three types of FFLs based on MI-related data.(XLS)  Click here for additional data file

Genes (50): RPS6KB1 CDC73 LCP1 TLR2 ACTG1 TIMP3 FOS TGFBR2 SLC7A9 MMP1 SELE TNF FGF2 HIF1A TNFSF11 LTA4H CXCL8 INSR IL1B NR3C1 ITGA2 IGF1 BRCA1 NFYC BECN1 CDKN1A NFKB1 EDN1 PLAUR PDE3A TERF1 AKR1A1 NOS1 NOS3 CALD1 VCAM1 PSG1 DDX39B VEGFA CCL2 IL6 MMP9 LTB SERPINE1 PPARA DMD NAMPT SEMA3F ICAM1 OLR1
Column: pone.0135339.s004.xls-composite-FFLs-Unnamed_2
Caption: number of nodes and links in the FFLs is shown in Table 2 and **S1 Table**  Three types of FFLs based on MI-related data.(XLS)  Click here for additional data file

Genes (7): STAT3 FOXO3 ESR1 TP53 NFKB1 MYC SP1
Column: pone.0135339.s006.doc-0-TFs
Caption: miR-155-5p and miR-92a-3p and 7 TFs (ESR1, SP1, NFκB1, TP53, MYC, STAT3 and FOXO3) (**S3 Table**)  MiRNAs and TFs with the highest (top 5%) betweenness centrality in the MI-specific miRNA and TF mediated regulatory network.(DOC)  Click here for additional data file

Genes (7): SP1 COL4A1 STAT3 TIMP3 FASLG VEGFA PTEN
Column: pone.0135339.s009.doc-0-Molecule_1_1
Caption: miRNA and TF mediated regulatory network and a comprehensive literature review (S3 Fig and **S6 Table**)  Literature evidence for the regulatory relationships in the pathway model (Fig 4).(DOC)  Click here for additional data file

Paper: PMC4530868
